Paper: PMC5851868
Gene lists read by software from the paper's tables and supplementary files (Rummagene). Names were converted to human gene symbols, whatever the organism studied; row order is not kept.

Column: v1.xml-Table_2-Gene
Genes (13): AHDC1, BIN1, CCDC102B, GCLC, GRK4, KMT5B, KRT83, MGMT, NLRP8, OLFML1, OSGIN1, PKD1L1, SHISA6

Column: v1.xml-Table_3-Gene
Genes (5): ACOT11, ATP9B, CCDC51, GPSM1, RNF149
